Gene lists read by software from the paper's tables and supplementary files (Rummagene). Names were converted to human gene symbols, whatever the organism studied; row order is not kept.

Genes (6): CFI, DBP, FMOD, HSD11B1, KCNJ4, MSC
Column: v1.xml-Table_2-Trait

Genes (5): CFI, DBP, FMOD, HSD11B1, MSC
Column: v1.xml-Table_4-Trait

Paper: PMC5980678
